Paper: PMC12731076
Source: Rummagene, which extracts columns of genes from supplementary tables. Genes are given as human symbols even where the study used another organism, and not in the table's order.

Column: biomolecules-15-01682.nxml-Table_5-Upstream_Regulator
Genes (6): LARP1, SETD2, SPEN, MLXIPL, GFI1, PAFAH1B1
